Paper: PMC10559536 (part 4 of 9)
Gene lists read by software from the paper's tables and supplementary files (Rummagene). Names were converted to human gene symbols, whatever the organism studied; row order is not kept.

Column: 12864_2023_9663_MOESM2_ESM.xlsx-lps2vsUT-hgnc_symbol
Genes (2291): MIER2, TMEM120B, FARP2, PARPBP, ERLIN1, SSU72, SLC49A3, ARID4B, GIGYF2, PPM1A, AP4S1, OAS3, RAPGEF1, CMTM7, SLC35E3, CDK5RAP3, ITPR2, ANKRD28, NSMAF, ESRRA, PVR, CAMK2G, WARS1, LNX2, ZNF195, VAC14, SGMS1, DYNC1H1, MTRFR, TPM4, HNMT, SH2D3C, XAF1, ZNG1F, ATAD5, RTCB, CHST11, OGA, SLC29A1, STOML1, DUSP2, CFH, MPI, RASGEF1B, SCAF11, HSD17B4, B3GNT5, RNASE4, GPR141, UQCC5, NBN, TGDS, ACOT8, BTN2A2, CENPP, KLF16, VEZT, NPL, GIT1, SLC22A5, ZFP64, INPPL1, FMR1, IFNGR2, TLR1, CNOT8, ATMIN, ETF1, NXPE3, DNM1L, TNIK, GNG2, ITGB5, SLFN12, AP1G2, PRCP, LRRK2, CCDC186, MFSD1, TTLL4, RENBP, NUMA1, TMBIM1, ACAT2, NOL8, ZC3H12A, ANPEP, FBXL5, ADTRP, CALHM2, HOMER1, ABRAXAS1, GPI, SMAD4, SLC35A2, SLC39A8, SPAG9, SLC9D1, CCNA1, ZFP69, FUCA2, SFXN3, CUL4A, C1QB, PLCB2, WDR33, IMPACT, CCDC43, SOCS2, FCGRT, GGT1, CDK16, PXMP4, WASHC2C, AGRN, RLIM, THOC1, NOP56, IL4R, NPHP3, WDR70, CEP57L1, MALT1, CCS, ZNF213, INTS9, NFIC, MGAT1, BCL2L1, MTMR9, TLE1, TPST1, PHACTR4, ADA, TNFSF13B, VPS13D, ZNF44, SESN1, TSPAN31, NANS, SIRPB2, NFXL1, ZNF652, IVNS1ABP, RETREG2, KYNU, SIPA1, FLI1, TRIM14, ORC4, RCHY1, MTNAP1, SRP54, TSPAN3, IL1RAP, CDH23, RPUSD4, RBM5, LMNA, PIGV, RPAIN, PDPK1, HEATR5B, FGD6, MIEF2, NDUFV1, N4BP2L1, BOLA1, VDR, CLEC2B, RCSD1, POLR1D, XRN1, HMGB2, MBTPS1, STAU2, FRAT1, COG8, KCTD20, CYP4V2, TPRN, IFI44L, SIGLEC1, NAMPT, IQCE, MME, CA13, C14orf93, KLHDC1, APOBEC3G, USP10, METTL17, GPHRB, GPCPD1, MVP, ELMO2, ZNF500, LBX2, DUS2, ZC3H12C, PHLDB3, PPA1, ZFYVE28, ARMC2, CCDC14, SLC11A1, TTC38, NEK7, FNBP1, TXN2, SRPK2, EIF2AK1, BLOC1S6, NBPF9, NEK1, MYO10, ATF3, ANKRD17, OGFOD2, ATP2B1, TRIP10, IL1RN, OPA3, MORF4L2, GPR132, KDM4A, DYNC2I1, OAS2, CSNK2A2, PIAS3, PCNX2, RIN2, RPL21, ETV3, AGBL5, MAX, TUBA1A, CAMK1, VPS51, DDRGK1, DENND5A, ALCAM, IFT27, MRPL52, TPM1, MCM7, KLHL21, TCF3, MAN2B1, COXFA4, KLHL17, TPRA1, AP2M1, PLAUR, CORO1B, CBX8, MICOS10, PEAK1, GUCY1A1, RNF44, MANBAL, ARVCF, STARD3, DCTN2, KAT14, SYK, RABL2A, DGLUCY, FFAR4, TMEM248, PEA15, NLRP12, EIF4E2, B4GALT3, JAK3, FPGS, MAMDC4, RASAL3, RBM8A, CNGA1, TNFAIP2, MAML2, UPP1, AIDA, FOXP1, BTBD19, MAP2K3, NSRP1, MAP3K3, MICU1, CD300LF, MYCL, HIRA, KMT5B, SPINT2, PAOX, METTL9, CXCL1, DLG1, GNAQ, COMMD9, TMEM14B, IL23A, LRRC28, SNX5, THAP2, RPL37A, CCNDBP1, LRP1, TSC22D3, DUSP5, FBXO38, UBL4A, CSTF1, GOLGA7, USP48, HNRNPC, MAPKAP1, SCN1B, LIPT2, ST6GALNAC3, CASP5, PSTPIP1, CSNK2A1, APOL1, CD38, EAPP, PTPN2, CARD16, AKAP1, CD14, GYPC, PSKH1, RBKS, SLC47A1, AVIL, PPP1R3E, CIRSR, GIMAP5, RABGAP1L, SPSB1, SH3GLB2, IRF8, MEF2D, GNS, JDP2, COMMD3, HOOK2, ANAPC5, YBX3, C1QTNF1, HEXA, CLK3, DIABLO, PLBD1, TRAF2, NDUFV2, GZF1, PCID2, ITGAL, PDK1, NASP, DNMT3A, EFCAB14, CAPG, QSER1, SLC16A3, RPL4, PIK3R1, SHLD1, SMARCA2, ERF, SDC2, VCL, DDX41, UFC1, DHRS7, L3MBTL1, BCL2, SHF, MS4A4A, ADAMTS10, RGL1, CERT1, AVPI1, DNAJC24, BMI1, FAAH, HERC3, ZNF398, METTL25B, NDUFA9, PDK4, ALOX5, APP, ANKRD36, IRF5, PDGFB, ZNF420, PTCD2, SMPD4, FAH, ICE2, MAP4K4, ARHGAP22, ANKRD44, IVD, NFATC3, MTIF2, MARCHF3, CBX3, DCBLD1, E2F2, VAMP8, DDX60L, RERE, EPC1, R3HCC1L, OSGEP, GLRX, YEATS2, LDLR, RAP1B, C12orf76, BPTF, OSBPL5, ZNF563, ZNF689, MAN2A2, LFNG, KLHDC8B, ZNF346, TMEM250, EVI2A, CRIM1, NCF1, CFAP298, LAP3, CXCL3, PIGF, PRDM15, BPGM, ABI1, UBA6, RGS3, PTPN6, NFKBIA, ZNF205, GDI1, EXOC2, CCNE2, CCL20, SF3B6, LACTB, HBEGF, PRMT2, ZNF804A, NAPA, USB1, FLCN, APEH, SRSF4, USP39, SIDT1, ZEB2, TKT, HMGN4, DBP, RBL2, ANXA4, KDM2A, EPOR, METTL25, USP15, RGS10, WDR25, PFKFB4, MX2, NFKBID, TDRKH, SAV1, KSR1, KPNB1, USP24, MAD2L2, SAMTOR, ADPGK, NLRC4, LIMK1, ARHGEF10L, APOC1, PIK3IP1, ERBIN, SREBF2, IRAK3, TMEM69, OAZ2, LMBR1, ACSL1, CRACDL, NUTF2, IMPA2, INTS8, C3, KCTD15, DMAC2L, ANXA1, SLC1A3, IFITM3, KANK1, ATM, ALPK1, NOD2, SPIDR, DROSHA, ZC3H18, ZNF362, ARPC5, ATF7IP2, ECT2, FBN2, ZNF438, DDX27, CAST, DHRS9, CST3, RBBP6, PALB2, GALT, PGK1, TEX264, SLC3A2, SLC26A6, SHROOM3, ERICH1, KCNE3, ATR, PHF20, ZBTB38, CFLAR, TTC13, CALCOCO1, ACBD6, WDPCP, SAP30BP, ANKZF1, RNF130, RPS27L, ZNF697, CDC42EP1, S100A4, CMTR1, NAV1, TMEM86A, PSMA1, SCARB1, AEBP2, CNP, VPS26B, HLA-F, CHKA, PTGR2, FLT1, RALGDS, ZNF687, ERI2, THOC2, GCNT2, ANXA7, PDE4D, CMIP, ZNF862, PHAF1, ATG9A, BRD4, BLTP2, HMBOX1, EDEM1, PTPN12, METTL6, TMTC1, EIF1AD, GCH1, SNAI1, MVB12B, TMEM41A, L3HYPDH, ADM, CCRL2, ERLIN2, PLD3, ETNK1, SLAMF7, GPBP1, USP51, AMDHD2, HRH1, PNKD, PREX1, ZBTB1, NECAP2, OGFR, QRICH1, TRAF3IP2, RBM6, PDS5B, MZT2A, ZNF789, GPR84, LNPEP, POLR1E, RASSF5, IRAG2, RPS29, SIGIRR, PTPA, IER3, ARHGAP24, BCL6, UVSSA, CLINT1, MYO9B, KCTD6, FAM120A, CPD, SLC16A6, PCCB, MERTK, INPP4A, CCDC154, SELENOP, CHN2, LIMK2, PIGS, PPIE, ERGIC1, ADH5, ATP2A2, WDR90, NELFA, SRI, BACH1, HDAC8, OPN3, EI24, VAMP1, PHF19, CHD3, FOXN2, PSMA7, TGIF1, RIGI, ZCCHC24, GIMAP2, PRDM1, TBXAS1, RAD51B, VILL, SERPINH1, KAT8, NUAK2, TMEM144, SVIL, TM7SF3, RREB1, C9orf72, DUSP18, HACE1, MFSD8, PARP12, XYLT1, SEMA3C, CCDC18, CHI3L1, WIPI2, KMT2A, PRCC, KIFC3, TFRC, LYST, GFOD2, BIRC3, ETFB, OASL, SNAI3, ICAM4, GDI2, BNIP3, KLF7, LPCAT2, TRIM22, MIDEAS, GADD45B, PDE4DIP, TMEM201, ISG20, MYOF, ARRDC1, MGST3, OPRL1, TNFRSF18, NARS1, CYB5A, GTPBP1, ERP29, RMP64, CCDC59, ALDH3A2, HMGN3, TOB1, KEAP1, RCN3, DUSP7, ADAR, DNAJB14, VAV1, NARF, PSMA4, THYN1, TENT2, CCDC32, FCGR2C, S100PBP, NAT1, WTAP, FUT7, NRP1, TXNL1, CXCR4, RNF31, GOLGA4, ACSL4, AFF1, HSD17B11, TNFAIP3, AKT1S1, FN1, CCDC7, NISCH, CPM, BAALC, HRH2, CDPF1, WNT5B, ZBTB21, SMARCE1, BIN1, CEP295, GBP1, CLIP4, FANCA, SUGP2, ULK3, SHFL, PIGG, VIM, GFM1, EXOC5, NLRX1, TNFRSF10B, DCP1B, MNT, NUBPL, ELK4, IDO2, CPAMD8, APBB1IP, ACAA1, WDFY2, MMD, CHFR, UBXN11, LMBR1L, TMPO, DTWD1, UAP1, CD46, COX11, KLHL7, SORL1, PEX1, POLI, STX17, MCTP1, TNRC6B, USF1, CARD9, LHFPL2, TULP3, HILPDA, SLA, CENPS, NCOR2, KLHL8, UNK, MXD1, EHD1, MEF2C, CREM, INSIG1, SPRED2, TIMP1, ARL5A, HEY1, TM9SF2, ARRB2, PARP9, ATP2C1, ATP8B4, CARS2, TPD52, MPV17L2, IFITM2, CD48, TTC19, ERRFI1, CSNK1G3, RSRP1, RNF20, SAP30L, CAPZB, FANCI, KIAA0586, CPNE8, SSBP2, UAP1L1, ZNF658, STK24, CIRBP, BCAT1, POLG, MAP3K20, MGLL, SUMF2, BCAS3, TBCD, ZNG1B, CKLF, ELMOD2, NMI, VPS8, MKNK1, TMEM150A, KCTD2, LIG1, ZNF600, TYK2, GTF2H1, NFKBIZ, EPB41L3, SMG8, HERC4, MTMR3, LIPT1, RIN1, HDAC9, LCP1, CHD9, MAEA, CCDC88C, LUC7L2, PIK3CG, SIPA1L1, BMF, RPS6KA1, EGLN3, TNIP3, CAPS2, CASP7, ZMIZ2, GGA2, REXO2, PSTPIP2, SFT2D2, RABEP1, EIF3D, PSMD1, GPSM2, KRI1, SLCO2B1, CAPZA2, TSC22D2, FHIP2B, ZNF331, IL6, SNRPA, IQGAP1, PLD1, WDTC1, FBXO3, ANKRD33B, UGP2, RAB42, DYNLT1, FCSK, PHF14, KIN, NEFH, NCBP3, CYTH4, ABTB2, LYL1, RGS14, PIP4P2, ADAP2, TOM1, MDH1, RBM43, CSRP1, PEX11B, TSPAN33, LIN52, ZNF274, FEZ1, CLMN, ARAP1, IL1R1, TP53INP2, DBI, ZNF524, SYT1, PSD3, SLC12A9, TANC2, VDAC3, UBXN1, SESTD1, UQCRQ, SEMA4D, ATG7, ZNF566, PPP4R3B, MPHOSPH10, SURF6, HSD17B12, CDK14, EXOSC4, BAZ2A, TAF5L, ZC3H7A, GAA, ZNF350, P4HTM, TBCEL, SLC25A26, CARF, METTL21A, MYO18A, CNPPD1, CASP2, SEC63, JAML, CLEC7A, CARHSP1, LPCAT3, SF3B2, RNF213, SSR2, GLT8D1, HEMK1, PHF11, STT3A, ANKRD13D, RSRC2, BET1, MOV10, CSDE1, FPGT, CMC1, TOLLIP, SMYD3, PMAIP1, PCIF1, LSM10, PISD, SDHB, SHMT1, TNFRSF10C, MPHOSPH8, TRAF1, ATXN7L1, DNAJB2, MARCHF1, ZNF33A, SH3BP1, RFT1, RELA, GPATCH2L, ANKS3, FBXO25, RO60, CASP8, NIBAN2, VSIR, BCAR3, TSPAN4, TMEM68, USP3, NOL4L, BRAF, SLC7A7, LILRB2, SERPINB1, FBXL14, CANT1, ST3GAL1, ALDH2, IFI6, TNFAIP8, RRBP1, OLFM1, NCOA6, TUBA1C, SPHK2, UHRF2, RPS6KB2, SEPTIN9, LSP1, UEVLD, SLC25A29, BLVRB, BAP1, PARVB, HSH2D, ADGRE5, IL15, COX10, TM6SF1, TCP1, PSMA2, KIF13A, ST7, DEPDC5, TNFSF15, CANX, PDP2, GBP3, DMXL1, KDM5A, CABIN1, MGAT4A, MRPS23, COA1, SARAF, FAM174B, TMOD3, TP53BP2, ANKRD10, CXCL2, CLASP1, CTIF, FOSL1, FAR2, ZNF451, ADAM28, ZDHHC6, HYAL2, PALLD, SERPINF1, ULK2, TMEM107, VPS13C, DIP2A, SYNPO2, ZNF554, CAPN2, RCAN1, PFKFB3, CPEB4, CTTNBP2, TMEM63A, ENO2, NADSYN1, SH3TC1, CAPN15, CDADC1, ENC1, DENND2D, RNASET2, PLCD1, ERCC6L2, UBE2E1, ST8SIA4, MTFMT, SEPTIN11, MED13, C1RL, ADAMDEC1, LCMT1, PTOV1, CYLD, GDE1, LYSMD2, ATG16L2, MBNL1, ANKFY1, ABCC3, CCSER2, OXSR1, RPS6KC1, NUP58, PIK3AP1, FSTL3, ADGRE2, TSFM, CIAO2A, BAG1, SAP130, RMDN1, SLC7A5, CD36, SLC1A4, DDX60, PSPC1, OPTN, TPGS2, CHTF18, ERGIC3, FTH1, EEF2KMT, SRGAP2B, MTSS1, PLXNA1, STAT4, MMP14, RUNX1, HK3, LDLRAD4, UTRN, TXNRD2, GK, CORO1A, TAX1BP1, MAP3K8, AKR1B1, LARP1B, LRRC27, SH3GLB1, CD81, ARMC5, RAP2C, RECQL5, IL2RG, ATXN2, APOL3, LYPLAL1, DCTD, PDCD6, DIPK2A, MACROH2A1, N4BP2L2, CARD19, BAZ2B, MFAP3, HDAC7, STAT1, PLEKHF2, TTC9C, EIF4E, KXD1, TRIM4, IKBKG, TOGARAM1, ZNF865, CTSD, DAB2, ZBTB44, STK26, SULT1A1, TAF1B, MBLAC2, FAM217B, TPK1, GLUL, ATP9B, ADAMTSL4, NDRG1, TANK, PRDM2, SOD2, SPATA7, ZNF397, STAT3, SSH2, RARA, ADPRH, MEF2A, SOCS3, SMURF1, NAA16, ITGB2, ZRANB2, HLA-E, EIF1B, PCK2, SP110, ZNF823, FGD2, IFT25, LIMS1, PUM1, PTTG1IP, PLIN2, TUBGCP4, SLC1A5, IRF1, CREBRF, SERPINB8, COLQ, LIPA, STX10, TNFSF10, MMP19, ZNF740, SUFU, TBC1D9B, PDE4B, ZNF496, NLRC5, HEXD, TBL2, ZNF136, PHKA2, MYO1B, WDR37, DOK1, FOXO3, ZFX, MLXIP, UNC93B1, IFRD2, DOCK2, RNF220, BSDC1, SGSM2, LRRFIP1, CKB, CEP250, DLG4, ZMYND8, ATP6AP2, YLPM1, CYBC1, DGKH, CENPC, PCTP, UVRAG, FOS, KARS1, RHOT1, SIK3, EZH2, ZP3, GGA1, DDHD1, AP3S2, VASP, HNRNPA1, ENG, DAG1, CHMP3, ASAH1, AP1S2, DCUN1D3, SQOR, BANP, RGS2, SBNO2, FCGR2A, DCLRE1C, SLC24A4, NADK, RAPGEF2, MEFV, PPCS, ARHGAP25, NAA80, IFIH1, ZC3H13, NRROS, H2AJ, SKIC8, DENND4A, PAPOLG, FUBP1, COASY, ST3GAL6, ELF2, SPICE1, RASGRP3, MXD4, ABTB3, EIF5, TEX2, PUM2, P2RY6, TBC1D10A, METTL3, CDK12, MYL12A, PPP1R21, CYTH1, EPHB3, LGALS8, PRR7, NAF1, TRIM65, RNF135, CD82, GALNT6, ACVR2B, HARS2, SCAMP2, CACYBP, GSTZ1, TSEN2, AHRR, MBD3, LIMA1, DMWD, RBMX, TNIP2, CALM2, ZNF516, F3, UBE2T, TARBP2, LDHA, GPATCH2, OLFML2B, WWP1, ATXN1, SRD5A1, ASB13, CD274, RAB5B, PPFIA1, MPPE1, RNF123, NFKB1, ZNF785, NR1H3, E2F7, KDM6B, NCOA4, CYFIP1, PDIK1L, HELZ, SETDB2, CCDC69, MAN1B1, MECP2, KPNA5, CLDND1, SRGAP2, CD40, DDX5, DOK3, PPM1K, TNIP1, DSE, APAF1, ECI1, MRM2, LYSMD4, FAAP24, CD52, ABCC1, MORF4L1, TRIM5, NSD1, DOCK10, RALB, ENPP2, TIPE1, NEURL3, MLST8, HELZ2, PATL1, GPAT4, HPS3, SERPINA1, MAPKAPK3, ATF7, ASRGL1, CENPT, TNFSF13, CXorf38, PSPH, TMEM258, MPV17, SLC46A1, PTGS2, ANKRD36C, SPHK1, FMNL3, LITAF, NEK6, NAGK, IRF3, STAB1, ALKBH8, MS4A7, SMG9, CLPX, ZNFX1, PIK3R3, FAM13A, PTGIR, MLKL, DYNC2H1, GAS2L1, SNAPC2, SLU7, PLPP3, PACS2, ELOVL3, ENO1, AMPD2, SRGAP1, AGPAT4, SLC2A9, UPB1, LTA4H, RAB3GAP1, ATP10D, GDPD1, CD86, PRPSAP1, EEF1A1, TCF12, GABPB1, SPATA13, STON2, NSUN6, SETDB1, MS4A6A, SMAP1, RGS16, SLC37A2, ENGASE, DPM2, DALRD3, CTNNBL1, YY1, TRMT11, MRTFB, AKAP9, PPIP5K2, H2BC4, VSIG4, SEMA6B, TLR8, DNMT1, CLEC10A, LGALS3, MPHOSPH6, AURKA, CSTPP1, ECPAS, FCHSD1, NCOR1, SCLY, FAM53A, MIER1, TMEM14C, PRKAG1, RFX7, MYO15B, ATP5PD, ENOSF1, WDR91, ARID5A, TSLIG3C, ZNF43, NT5C3A, ACCS, PARP14, CYBA, NXT2, IDO1, ADORA2A, EREG, TMEM87A, EXOSC9, CMPK2, IFITM10, CAT, TRPM4, USP6NL, ARHGAP10, ZNF644, TMC8, CUEDC1, GFPT2, PELI1, SEC24D, RNASEH2C, CEP152, NUP98, PAN2, AQP9, RPUSD3, PSME2, RBM25, SEM1, GRB10, NAP1L4, GSKIP, MIA3, DHX58, CMTR2, PDGFRL, TMEM214, BBIP1, PHC2, ADAM10, NDUFS8, PARVG, CDC23, SLC45A4, PUF60, INKA2, ZFP90, HMG20A, DDIT3, ZNF442, DDX24, PHACTR1, ZUP1, ASAP1, CBX6, FCGR3A, MTMR6, STAT2, TMEM192, PSMA6, SMIM29, PNPT1, COX17, GEMIN7, GPNMB, PARP10, AKTIP, FLVCR2, CUX1, KCNMA1, ARHGAP15, MDFIC, CD9, DPYSL2, AMPD3, TSC22D1, BMAL2, IFT74, SHPK, PML, AP5M1, IPO5, JAG1, TMEM80, GRAMD4, POFUT2, ARHGAP26, CDK5, ATP6V0B, MSANTD3, WDR74, ZHX3, TMEM62, TBC1D31, KTN1, BRD9, PYM1, RABL3, MPRIP, GAPT, CD2AP, PARP16, CEP63, TBC1D22A, SP140, KIF1B, TNFRSF11A, STAG2, POLE3, QTMAN, ADARB1, ZCCHC7, OSBPL1A, NUDT4, CMTM4, RFX2, MASTL, SMC3, MT2A, SGTB, ZFAND3, NDUFC1, YPEL3, MSC, TCF4, SLC38A6, GCA, WRAP53, SLC39A9, SFPQ, CHM, NUP62, ZXDC, LARS2, OLR1, LZTS2, BRAT1, ANXA2, ZNF627, L3MBTL4, HERC5, SKI, EIF2AK4, SEMA4A, FBXO33, VPS53, FNDC3A, SPPL2A, ISCA2, PUS1, PCBD2, NSFL1C, CASP4, RIC8A, KL, TNFRSF1B, RCOR3, RNF41, ZNF773, LRRFIP2, VCP, PIN4, APLP2, SOS1, PHETA1, TNS1, IREB2, CAMSAP1, CNNM2, CTBP2, LYZ, ALDH3B1, UROS, OAS1, IRGQ, PLA2G15, FAM78A, TAOK3, TRAK1, PDXK, SINHCAF, ATXN7, DICER1, ZNF296, ZCWPW2, ALDH9A1, MTA1, SLC25A19, SFSWAP, ACSF2, ATP11A, CREG1, EMP1, DYRK3, PEX5, DEF8, NEMP1, UBE2L6, VPS41, FRY, IL18, KLHDC2, KLHL24, ZNF555, UBFD1, RXRA, GALNT11, SAR1A, IFITM1, RDH11, CLIP1, HLA-DQA1, RAD52, EEPD1, IL1B, HS3ST1, HDAC1, RNF34, ALG13, SCIN, TMEM63B, MED15, WDR36, APBB2, NPRL2, INTU, SMYD4, CRYZL1, EIF2AK2, ING1, ITGAE, ORAI3, PABPC1, ANXA11, NPTN, ABCC5, ZNF724, FTO, ZNF18, KDM6A, ADCY7, CSRP2, BCL11A, TGFBI, MACF1, SEC22C, HERC6, CD44, FRYL, FGD4, TNRC6C, CASP10, GFER, NCKAP5L, ZNF714, SORBS3, TMCO6, SPTLC1, GUSB, PLGRKT, SLC12A4, FBXO32, ZNF277, CCDC66, CNKSR3, DCAF11, FASTKD4, RPP30, CNDP2, ACSS2, VEZF1, ELF4, EHBP1L1, MTCL2, SLC9A1, PYGL, CSF3R, DNAJC10, MRPS24, LGMN, EFNB1, TNPO1, REX1BD, ATRN, IFI16, HEXB, GRAMD1A, OSBPL8, E4F1, USP12, RASL11A, HAUS8, CAMKK2, TUFT1, DISC1, GPX3, TPCN1, TARS1, ATN1, SLC25A14, TLR6, RCBTB2, BEST1, TBC1D5, KANSL1L, TUBB6, SMARCD1, MAFF, PKD1, ZNF780A, SSB, HS3ST2, ADORA3, RIC1, NCKAP1L, ABHD5, DOK2, RND1, TBC1D14, SWAP70, SNX6, SLBP, ARNT2, CDK10, ETV5, PHKB, CLIC4, ADA2, ZFAND2B, ZBTB43, ITGAX, ZNF576, BCL2L13, ZBTB17, RCN2, NOCT, NR3C1, ITGA1, HMOX1, SLC25A40, RASSF4, CAPRIN2, WDR20, TOR1AIP1, RETREG1, AKAP13, PIM3, ZBP1, CTSC, DPEP2, TTLL12, MAK16, ZFAND4, ADSS1, NMNAT3, EPHB2, EPSTI1, MARS1, PAK1, AZI2, RUBCN, ASCC3, FAM107B, NCR3LG1, PAXX, TMEM134, TRNT1, FAM20A, KICS2, SRGAP3, DHRS1, INPP5D, GPR82, WDR27, USP33, AGPAT3, CCDC92, SIRPD, TMEM219, ZNF324B, RABGEF1, UXS1, DTNA, NAPRT, DAPK1, PRAM1, VAPA, NFKB2, NEDD4L, TXNRD1, HDX, CREB3L2, CDK5RAP2, SPATS2L, BOD1L1, MAP3K4, ASB7, MX1, DRC10, SMARCD2, EPM2AIP1, RFWD3, MYO1G, CREB5, KDM2B, LOXL3, CD163, SLC36A1, SF3B3, FSD1L, DNAJC9, DAGLB, RAB13, ADD1, RC3H2, ZNF790, SP140L, TAF8, JRK, ARRDC2, EPC2, PDHB, NR4A3, ETS2, SMG7, TRAPPC2L, ZNF763, MRTFA, POLR1G, CXCL8, PREP, STK38L, ARSB, SNX10, HERPUD1, SMIM7, FNDC3B, SLC17A9, EFHD2, GSDME, ARF4, RAB11FIP4, KCTD5, TDP2, RSAD2, ANKRD54, SIRT2, RAB8B, RPAP1, PTPRJ, RNF24, LYRM4, ZNF280D, RIPOR1, PRXL2C, DYNLRB1, IFI35, HNRNPH1, LPCAT4, TRAFD1, SCYL3, DNAJB4, ARID5B, PREPL, PER3, LGALS9, EIF2A, UBE2J2, ACP3, SLC39A13, KCNAB2, RNF217, CCDC117, SAMD4A, TMEM222, KDM3B, TNFRSF1A, MCOLN1, MBP, ZGPAT, ZNF174, HCK, GLMP, GSDMD, ITFG2, CEP68, EIF3G, PDXDC1, CRTC3, LRIG2, ARHGDIB, CARM1, FCGR2B, TAMALIN, SIRAL2, RIMKLB, C11orf24, CSPP1, TMEM52B, KMT2E, ARHGAP17, GSE1, IKBKE, MPST, NFATC1, PEX13, SUB1, BORA, DPP9, RFTN1, MPZL1, ERMAP, FURIN, CBX4, MDM2, KATNBL1, PAPLN, ST18, ATG2B, MICAL1, SLC39A11, CORO1C, MFSD2A, VCAN, YPEL4, MESD, JAK1, BLZF1, CD4, BARD1, TMED9, GLS, UBTF, TMEM176B, TIGD2, GBP2, MR1, SCYL1, SPTAN1, ACP5, ARAP2, TXN, BBS2, UBN1, UBR4, PEX2, RGPD5, YWHAH, P4HB, POLR3E, RBIS, PADI2, ABHD12, DZIP1L, ARK2N, PEX14, URGCP, PCMTD1, HHEX, TMEM165, PFKFB2, MTMR4, PLEKHA4, NUP54, GRK2, ZFYVE26, RABGGTA, HPCAL1, HAMP, ARSG, ZNF429, PLK3, TM2D3, CAND1, HMGCS1, CCSAP, NATD1, PID1, HTT, MKKS, GSN, NRP2, IL7R, TBC1D8, GNL2, ZSCAN5A, NCOA7, SP100, SERPING1, TUBGCP6, CNOT1, STAU1, ARHGAP5, BRD3, GIMAP6, TNFSF8, NACA, SLC8A3, NAB1, OXA1L, KLF5, SENP7, ADGRE1, ZC3HAV1, PARN, PPM1M, SYNJ2, POGLUT1, PTK2B, NIBAN1, PRELID1, MRPL2, SDHA, MRPL49, CTSA, LRPAP1, DNAJB6, KDM3A, MCRS1, ZSWIM7, GCLC, RPN1, ABR, MCM5, BAIAP2, LRMDA, ZKSCAN3, ADCY9, BAZ1A, HES1, SMYD2, JAKMIP2, THAP10, PDE7A, NRF1, ZNF706, TOR1AIP2, ZNF512B, RPS24, ADAMTS14, NSDHL, TRIM7, NUP214, ING3, ATOSB, RSBN1, PHF21A, DTNBP1, ANO6, ARHGAP4, SPEN, CELF2, NOMO2, CNIH4, NT5DC2, WASHC4, MAML1, ZNF577, HTRA2, TSPAN32, CRTC1, PPM1F, TDG, ZFP36L1, CIAO3, SERPINB2, SLFN5, COQ6, ARL8B, TRIP6, HGF, SDF4, FXYD5, LGALS3BP, ARHGEF2, SCRN2, PDLIM5, ASXL1, TCEANC2, APOO, VKORC1, DENND1B, WDR7, RHOBTB3, SHISA5, USP19, NR4A1, STAT5A, CCDC112, SLC20A2, LIN9, PIK3R5, KCNK5, FBXL15, RCN1, POT1, KRABD3, PHPT1, ING5, CMC2, SPECC1, FCMR, INPP5B, SYNE1, IFFO1, KIAA0930, ZFP14, TRAPPC9, TIMP2, DDX23, ZHX2, NUMB, TMEM205, ATP10A, GALC, TTC7A, ARHGAP12, SIGLEC7, SEC61A1, NUB1, ANXA5, HAUS4, IDH1, DCUN1D2, CYP27A1, RIN3, NECTIN2, COQ8A, GLIPR1, PGD, SYT17, IRF2, FBXO9, ANKMY1, ZBTB4, NSF, AFMID, TMC6, VIPAS39, DEDD2, TNFSF9, SMARCA4, HLX, TLE4, MYO1F, UBAC2, SLC38A2, R3HDM4, AP4B1, SLC11A2, ARHGEF11, DENND1A, IKZF1, RPS19BP1, PPARGC1B, NIF3L1, CEP170, PMM1, UST, COTL1, RETREG3, RHOF, KLHL18, COXFA4L3, C2CD2, ENTR1, NPC1, MTCH1, RBM4B, SLC27A1, RNASE1, APBB3, UNC119B, ZNF688, GRK3, ABL2, TERF2, BST2, SLC46A2, PAQR8, MAPK8IP3, PPHLN1, C2CD2L, PLSCR1, TRADD, ITM2B, PDE6D, UTP4, LSS, PTGR3, LRP10, SAPCD2, ITGA5, MRPS27, C1orf162, NRG1, CHI3L2, MTHFR, CPSF4, FSCN1, SGK1, EXOSC7, RNF38, TMEM218, ARFGAP1, UBE2E2, SH3YL1, CIITA, CNTLN, PCYT1A, SCP2, RGS12, ARHGAP9, RBM4
